Gene lists read by software from the paper's tables and supplementary files (Rummagene). Names were converted to human gene symbols, whatever the organism studied; row order is not kept.

Genes (6): RPS16 RPS17 RPS18 RPS19 RPS20 RPS21
Column: bmjopen-14-9-s001.pdf-11-Unnamed_0

Paper: PMC11404249
